Source: Rummagene, which extracts columns of genes from supplementary tables. Genes are given as human symbols even where the study used another organism, and not in the table's order.

Genes (349): ABCA5, ACTA2, ADAM12, ADAM23, AFF3, AIF1, AKAP6, ANXA1, APBB2, APCDD1, APOA1, APOD, APOE, ARG1, ASCL1, ASPN, ATF3, B2M, BASP1, BCAS3, BMP7, BSG, C1orf54, CABLES1, CALB1, CALCA, CALD1, CANX, CCL19, CCND1, CD14, CD163, CD1A, CD27, CD274, CD38, CD3D, CD3E, CD3G, CD4, CD40, CD44, CD52, CD63, CD68, CD69, CD80, CD83, CD8A, CD8B, CDH1, CDH19, CDH2, CDH5, CEACAM8, CEP55, CFB, CHAT, CHL1, CHSY3, CLEC12B, COCH, COL5A2, COL6A1, COL6A2, COL6A3, COTL1, COXFA4L2, CPE, CPVL, CST3, CTLA4, CTSB, CTSK, CTSZ, CXCL1, CXCL10, CXCL11, CXCL12, CXCL13, CXCL2, CXCL3, CXCL9, CXCR4, CYP19A1, CYSLTR2, DBH, DCBLD2, DCT, DCX, DHRS9, DIP2C, DLG4, DLX5, DLX6, EDNRB, EMP3, ENTPD1, ERBB3, EYA4, FBLN1, FCER1A, FCER1G, FGF17, FGF5, FGFR1, FGFR2, FGFR3, FLOT1, FOS, FOXP3, FRMD4A, FTH1, FTL, FUS, FUT7, FZD10, FZD3, FZD5, GAD2, GAP43, GEM, GFAP, GJB1, GMPR, GPNMB, GPR183, GRN, GSTO1, GZMA, GZMB, HAPLN1, HIBADH, HIPK2, HKDC1, HMGA2, HMGB2, HMGN2, HRH3, HSP90B1, HTR2B, HTRA1, ICOS, ID2, ID4, IDO1, IFI27, IFITM1, IFNG, IGFBP5, IL1B, IL2RA, IL2RB, IL32, IL7R, INPP4B, INSIG1, IQGAP2, IQGAP3, IRF4, ITGA9, ITGAM, ITGAX, ITGB1, JUN, KIF26B, KIT, KMO, LAG3, LCK, LGALS1, LGALS2, LGALS3, LGALS3BP, LONP2, LRRK2, LST1, LTB, LUM, LYZ, MAP2, MBP, MFAP4, MFAP5, MGP, MIA, MITF, MKI67, MLANA, MLPH, MME, MMP2, MPZ, MSX1, MT1A, MYH11, MYL6, MYL9, NCAM1, NEFL, NELL1, NEUROD1, NGFR, NIN, NKG7, NNT, NOX4, NOX5, NR2F2, OCA2, OLIG2, P2RY12, PARK7, PAX3, PCDH7, PCDHAC2, PCDHB1, PCDHB10, PCDHB11, PCDHB12, PCDHB13, PCDHB14, PCDHB15, PCDHB16, PCDHB2, PCDHB3, PCDHB4, PCDHB5, PCDHB6, PCDHB7, PCDHB8, PCDHGA10, PCDHGA11, PCDHGA12, PCDHGA6, PCDHGA7, PCDHGA9, PCDHGB2, PCDHGB4, PCDHGB6, PCDHGB7, PCDHGC3, PCDHGC4, PCDHGC5, PDCD1, PDCD1LG2, PDGFRA, PDZRN3, PECAM1, PEG3, PINK1, PIR, PKNOX2, PLAC9, PLEKHA5, PLP1, POSTN, PPP1R9A, PPY, PRF1, PRKG2, PROM1, PRUNE2, PSAP, PTEN, PTGDS, PTPRC, PTPRCAP, PTPRM, PYGL, QPCT, RALGPS2, RBFOX3, RGS1, RGS16, RGS20, RGS5, ROPN1B, RREB1, S100A10, S100A13, S100A4, S100B, SAT1, SCN10A, SELE, SEMA3C, SERPINA1, SFRP2, SGCD, SLC18A3, SLC24A5, SLC45A2, SLPI, SNCA, SNED1, SOD3, SORBS2, SOX10, SOX17, SOX18, SOX9, SPARC, SPARCL1, SPESP1, SPINK5, SPRY1, SRGN, STARD13, STING1, STK32A, STMN1, SYP, TAGLN, TH, THY1, TIMP1, TIMP3, TM4SF1, TMEM119, TMSB10, TMTC1, TNFRSF18, TNFRSF9, TNFSF4, TNRC6A, TNS3, TPM2, TRIM5, TRPM1, TSC22D1, TUBB, TYR, TYROBP, TYRP1, UCHL1, VIM, VIP, VSIR, VWF, WNT5A, WNT5B, XCL2, ZIC1, ZIC2, ZIC3, ZIC4, ZIC5, ZNF683
Column: JEM_20230420_TableS2.csv--Unnamed_0

Paper: PMC11457473
